Gene lists read by software from the paper's tables and supplementary files (Rummagene). Names were converted to human gene symbols, whatever the organism studied; row order is not kept.

Genes (120): RHOB, DDIT3, IKZF2, SLC3A2, SPIRE1, UNKL, CYP1B1, STX3, EEF1A2, GPR37L1, AKR1B10, HCAR2, GSR, RGS2, ANKRD13C, FBXO30, GDF15, CYP2C9, DLL1, NPC1, CYP1A1, ABHD4, EDC3, PIGA, G6PD, GPX2, SPRR3, SLC7A5, MACROD2, AMMECR1L, HSPA1B, SYNJ2, MAFG, OVOL1, MFNG, ZNF469, NR4A2, TNPO1, CYP4F3, SCG3, JUN, PDE1A, FOSB, GCLM, BTG2, GCLC, FOSL1, NOL12, PRKN, KCNJ2, CSRNP1, KLF6, SPAG9, DUSP8, RINL, C5AR2, TXNRD1, ZNF331, UBC, TIPARP, PRR15, CSTA, SERPINB4, HMOX1, KLF2, TMEM156, CBARP, LRP8, S100A8, PER1, KLK6, DNTTIP2, SLC12A7, ALDOC, FTH1, ACTBL2, WWTR1, ITGB7, NQO1, ALDH3A1, FECH, SQSTM1, ZNF628, MRPL46, ATF3, CYSRT1, OSGIN2, OSGIN1, LY6H, PITHD1, ANPEP, RNF224, NR4A1, SPRY1, CYRIB, TFRC, PPP1R15A, KLHL21, EID3, SLC7A11, TDP2, GRPEL1, PDCD4, DUSP1, AKR1C3, RNF223, SNCG, FTL, UCHL1, KEAP1, MAP3K8, EPGN, FAT3, FAM43A, TMC1, ZBTB2, DLX4, MAFF, MOSMO, ARID5B
Column: 12931_2022_2150_MOESM2_ESM.xlsx-Table_S1-Table_S1_Top_50_differentially_expressed_genes_after_1h_4h_and_24h_cigarette_smoke_exposure_compared_to_Air
Caption: to whole CS or Air. At several time-points hereafter (1 h, 4 h and **2**)  Additional file 2. List of differentially expressed genes and associated pathways after cigarette smoke exposure compared to Air

Genes (39): ZNF331, GCLM, FOSB, OSGIN1, UNKL, NR4A2, SQSTM1, AKR1B10, KLK6, PER1, AKR1C3, OVOL1, STX3, G6PD, ALDH3A1, NQO1, ALDOC, PRKN, GSR, HMOX1, ZNF469, GCLC, FTH1, SYNJ2, CYP1A1, TXNRD1, FTL, TFRC, CBARP, CYP4F3, CYP1B1, NR4A1, GPR37L1, RHOB, SLC12A7, KLF6, ATF3, TIPARP, SERPINB4
Column: 12931_2022_Article_2150.nxml--Gene_symbol
Caption: to whole CS or Air. At several time-points hereafter (1 h, 4 h and **2**)  Top 15 DEGs at 1 h, 4 h, and 24 h after whole cigarette smoke exposure1 hCYP1A1ATF3HMOX1FOSBKLF6TIPARPZNF331PER1NR4A2CYP1B1SNHG3NR4A1CBARPOVOL1RHOB4 hTXNRD1UNKLGCLMSQSTM1STX3ZNF469SYNJ2GSRSLC12A7GCLCAKR1C3CYP4F3OSGIN124 hFTLG6PDTFRCFTH1ALDOCGPR37L1KLF3.AS1KLK6NQO1ALDH3A1SERPINB4PRKNAKR1B10

Paper: PMC9440516
